Source: Rummagene, which extracts columns of genes from supplementary tables. Genes are given as human symbols even where the study used another organism, and not in the table's order.

Genes (12): GSTP1, IL10, CYP1A1, TNF, ERCC2, DPYD, MTHFR, GSTT1, GSTM1, NAT2, CYP1A2, GSTM3
Column: IFSO_A_2428077_SM5272.docx-0-Gene

Paper: PMC11587850
